Paper: PMC8844132
Gene lists read by software from the paper's tables and supplementary files (Rummagene). Names were converted to human gene symbols, whatever the organism studied; row order is not kept.

Column: ACEL-21-e13544-s001.xlsx-Table_S6-Supplementary_Table_6_SARS-CoV-2_entry_gene_expression_in_15_cell_types_of_nasal_tissue
Caption: U.S. Centers for Disease Control (CDC) epidemiological data from March to December 2020 (Tables **S1**)  Table S1‐S7  Click here for additional data file
Genes (11): LY6E CTSB NRP1 OAS1 IFNAR1 BSG IFIT1 TMPRSS2 ACE2 FURIN CTSL
